Paper: PMC6759105
Source: Rummagene, which extracts columns of genes from supplementary tables. Genes are given as human symbols even where the study used another organism, and not in the table's order.

Column: cm9-132-1681-s001.docx-1-Gene
Caption: Supplemental Digital Content
Genes (27): TNXB, COL10A1, HEG1, PRKG2, MAPK8, ZIC1, CA5A, TGFB1, SLC38A10, TEPSIN, ZBTB16, PKHD1L1, WNK1, CHD6, ZNF737, SPARC, PDE4DIP, URB1, FGFBP1, SOX5, LCE2D, BAIAP2, GALNS, FGF3, ENDOV, FLG, MYO7B

Column: cm9-132-1681-s001.docx-6-Gene_symbol
Caption: Supplemental Digital Content
Genes (20): SSPN, BMAL2, MED21, PTHLH, PPFIBP1, STK38L, CCDC91, BHLHE41, RASSF8, FGFR1OP2, LMNTD1, MANSC4, MRPS35, C12orf71, KLHL42, SMCO2, ITPR2, INTS13, REP15, TM7SF3
